Gene lists read by software from the paper's tables and supplementary files (Rummagene). Names were converted to human gene symbols, whatever the organism studied; row order is not kept.

Genes (49): PGAM1, G6PC1, TMEM126B, PHKA1, SLC37A4, PGM1, SLC25A42, SLC25A20, CPT2, PFKM, TRAPPC2L, PHKA2, SLC52A1, PGK1, ETFDH, EHHADH, RYR1, RYR3, ACADVL, GYS1, PHKB, ALDOA, FDX2, TANGO2, PYGM, HADH, SLC52A3, ACADS, ETFA, AMPD1, PGAM2, GBE1, ETFB, HADHB, LPIN1, SLC22A5, SLC52A2, SLC25A32, HADHA, CPT1A, AGL, GYS2, ACADM, CACNA1S, FLAD1, SCN4A, ISCU, ENO3, LDHA
Column: JIMD-50-0-s001.docx-0-ACAD9

Genes (9): TANGO2, ISCU, LPIN1, PYGM, OBSCN, ACADVL, FDX2, ALDOA, CPT2
Column: JIMD-50-0-s003.docx-0-

Paper: PMC13816428
